Paper: PMC9438972 (part 1 of 2)
Gene lists read by software from the paper's tables and supplementary files (Rummagene). Names were converted to human gene symbols, whatever the organism studied; row order is not kept.

Column: mmc4.xlsx-EXM_vs_Naive-symbol
Caption: 38 genes that were significantly increased in EXMCs (>5.6-fold, p value <0.05) (Figure S2C, **Table S3**)  Table S3. Differentially expressed genes found in the scRNA-seq analyses, related to Figures 2 and S2
Genes (1111): A4GALT, AARS2, AASS, ABCA1, ABCB8, ABCG2, ABHD12B, ACKR3, ACTA2, ACTG2, ADAM12, ADAM9, ADAMTS1, ADAMTS12, ADAMTS5, ADAMTS9, ADAMTSL4, ADGRA2, ADGRG6, ADM, ADORA2B, ADRA2A, ADRM1, AFAP1L2, AFG3L2, AGL, AGPAT2, AHNAK, AHR, AIRE, AK4, AKAP1, AKAP12, AKAP6, ALCAM, ALDH1A1, ALDH2, ALPG, ALPK2, AMOT, AMOTL1, ANGPT1, ANK2, ANKRD1, ANXA1, ANXA2, AOPEP, AP1S1, AP1S2, APCDD1, APELA, APOC1, APOE, AQP1, AQP3, ARHGAP18, ARHGAP28, ARHGAP29, ARID5B, ARL4A, ARL4C, ARL8B, ARPC1B, ARRDC4, ASB4, ASH2L, ASRGL1, ATAD3B, ATF5, ATG3, ATG9B, ATP2B1, ATP2B4, ATP8B2, ATP8B4, AURKA, B2M, BAMBI, BARD1, BARX1, BCOR, BDNF, BGN, BHLHE40, BICD1, BMI1, BMP2, BMP4, BNIP3, BOD1L1, BRCA1, BRDT, BRWD3, BST2, BTG2, BUB1, BUB1B, BUB3, C10orf95, C12orf75, C19orf85, C6orf132, CA2, CACNA2D2, CACNG8, CALD1, CAPG, CAPN2, CASP8, CAST, CAV1, CAV2, CAVIN1, CAVIN2, CBFA2T2, CBR1, CCDC144A, CCDC167, CCDC184, CCDC3, CCDC68, CCDC80, CCDC85A, CCDC92, CCL2, CCN1, CCN2, CCN4, CCNA2, CCNB1, CCND1, CCND2, CCNE1, CCNF, CCNQ, CCPG1, CD24, CD248, CD320, CD44, CD53, CD70, CD81, CD9, CD99, CDA, CDC20, CDC25A, CDC42EP3, CDH11, CDH13, CDH2, CDH7, CDHR1, CDK1, CDK12, CDKN1A, CDKN1C, CDKN2A, CDKN3, CEACAM1, CEBPD, CEBPZ, CEMIP2, CENPA, CENPE, CEP15, CFAP251, CFAP95, CFLAR, CGN, CGNL1, CHCHD2, CHGB, CHI3L1, CHN1, CIAO2B, CKAP2, CKAP4, CKB, CKS2, CLDN11, CLEC1B, CLEC2B, CLIC3, CLIP1, CLIP4, CLMP, CLSPN, CLU, CLUH, CMKLR1, CNKSR3, CNR2, COBLL1, COL11A1, COL14A1, COL15A1, COL1A1, COL1A2, COL21A1, COL3A1, COL4A1, COL4A2, COL5A1, COL5A2, COL6A1, COL6A2, COL6A3, COL9A3, COLEC10, COLEC11, COLEC12, COX7B, COXFA4L2, CPE, CPVL, CR1L, CRABP2, CRB2, CREB3L1, CREBL2, CRIM1, CRIP1, CRIPTO, CRISPLD2, CSF2RA, CST3, CSTF3, CTHRC1, CTSB, CTSV, CUX1, CXCL14, CXXC5, CYGB, CYTL1, DAB2, DACH1, DACT2, DCAF4, DCAF4L2, DCN, DCPH1, DCTN5, DDIT4, DDR2, DDT, DDX21, DDX43, DDX49, DENR, DEPTOR, DGKH, DIPK2A, DKK1, DLC1, DLG3, DLGAP5, DNAJA2, DNAJC15, DNMT3B, DNMT3L, DPF1, DPP4, DPPA2, DPPA3, DPPA5, DSC2, DSP, DUSP1, DUSP10, DUSP16, DUSP6, DYNC2I1, ECE1, ECM1, EDNRA, EDNRB, EEIG2, EFHD1, EFHD2, EFNB2, EFR3B, EGFL6, EGFLAM, EGFR, EGLN3, EGR1, EHD2, EHD3, EIF3K, EIF6, ELAVL3, ELF3, ELOVL2, EMILIN1, EMILIN2, EMP1, EMP2, EMP3, ENC1, ENDOD1, ENPP1, ENPP2, EPPK1, ERBIN, ERRFI1, ERVH48-1, ERVW-1, ESRRA, EXPH5, EXT1, F2RL1, FABP3, FABP5, FABP7, FAM114A1, FAM151A, FAM89A, FAP, FAT4, FBLN1, FBLN5, FBN1, FBN2, FBP1, FBRS, FBXO36, FCGBP, FEN1, FES, FEZ2, FGF4, FGF7, FGFR1, FGFR3, FILIP1, FLNC, FLRT2, FLRT3, FLT1, FMOD, FN1, FN3K, FNDC10, FNDC3B, FOS, FOXF1, FOXP2, FRAT2, FRMD6, FRZB, FSTL1, FUCA1, FXN, FZD5, FZD7, FZD8, GABRB3, GAL, GALNT6, GAS2L1, GAS2L3, GAS7, GASK1B, GATA4, GATA6, GBP4, GCNT1, GDF11, GDF15, GDF3, GDF7, GFPT1, GFRA1, GGT5, GINS3, GJC1, GLDC, GLI3, GLIPR1, GNG11, GNG2, GOLM1, GPATCH4, GPBAR1, GPC3, GPC6, GPCPD1, GPR183, GPSM2, GPT2, GPX2, GRID2, GRK5, GRM4, GTF3C4, GTSE1, GTSF1, H1-0, H1-1, H1-3, H1-4, H1-5, H2AC6, H2AX, H4C3, HAND1, HAND2, HAPLN1, HAS2, HCCS, HDAC8, HEG1, HES1, HES4, HEY2, HGD, HGF, HHIP, HIC2, HIVEP3, HJURP, HLA-F, HMGB3, HMGCS1, HMGN5, HMMR, HOPX, HORMAD1, HOXA10, HOXA11, HOXA13, HOXA9, HPDL, HPGD, HPSE2, HRK, HS6ST1, HSP90AA1, HSPA1A, HSPA2, HSPH1, HUS1, HYOU1, ICA1L, ID1, ID2, ID3, ID4, IDS, IER3, IFI16, IFI6, IFITM2, IGDCC3, IGFBP3, IGFBP5, IGFBP6, IGFBP7, IGSF10, IKBIP, IL32, IL6ST, IL7R, ILRUN, INA, INCENP, INPP5D, INSIG1, IPMK, IRX2, ISG20L2, ITGA1, ITGA11, ITGA5, ITGA6, ITPR1, ITPRID2, JADE2, JARID2, JAZF1, JCAD, JPT1, JUNB, KAT6B, KAZN, KCNK12, KCNMA1, KCTD12, KDM6A, KDM6B, KDR, KHDC1L, KHDC3L, KIAA1217, KIF11, KIF23, KIF26B, KIF2C, KIF4A, KIF5C, KIF9, KIFC1, KLF10, KLF11, KLF17, KLF4, KLF5, KLF7, KLHL18, KLRG2, KMT2C, KNSTRN, KPNA2, KREMEN2, KRT18, KRT19, KRT8, L1TD1, LAGE3, LAMA2, LAMA4, LAMB1, LAMC1, LARP1B, LARP6, LBH, LCP1, LDHA, LDLRAP1, LEFTY1, LEFTY2, LGALS1, LGALS3, LGALS3BP, LIFR, LIM2, LIMCH1, LIN28A, LIPH, LMCD1, LMNA, LMO7, LOX, LOXL2, LPIN1, LRATD2, LRPAP1, LRRC17, LRRC59, LRRN3, LRRN4, LTBP1, LUM, LURAP1L, LXN, LY6E, MAEL, MAF, MAFA, MAGEB2, MAN1A1, MAN1C1, MASP1, MBD3, MBNL1, MBNL2, MBNL3, MCM10, MDFI, MEIS1, MEIS2, MEST, MEX3A, MFAP4, MFGE8, MGLL, MICU3, MIMS2, MKI67, MKRN1, MME, MMP1, MMP16, MMP2, MMP28, MORC4, MPHOSPH8, MRC2, MRPL12, MRPL18, MRPL20, MRPL21, MRPL48, MRPS12, MRPS23, MRS2, MSMO1, MSRB3, MSTO1, MSX1, MT-ATP6, MT-CYB, MT-ND4, MT1E, MT1F, MT1G, MT1H, MT1M, MT1X, MT2A, MTUS1, MUC4, MX1, MXRA8, MYBL2, MYL11, MYL7, MYL9, MYO5A, MYOF, MYRF, MYSM1, NAALAD2, NAB1, NAB2, NANOG, NCALD, NCAM2, NCAPD2, NCBP2, NCBP2AS2, NCEH1, NCOA1, NCOA3, NDC80, NDRG1, NDUFA12, NDUFAB1, NDUFV1, NEFH, NES, NETO2, NF2, NFE2L3, NFKB2, NHERF2, NID1, NID2, NIPAL1, NIT2, NLRP12, NLRP2, NLRP7, NMRK2, NNMT, NNT, NOC2L, NODAL, NOP16, NOP56, NPPB, NPR3, NQO1, NR1H4, NR2F1, NR2F2, NR4A1, NR5A2, NRBF2, NRBP2, NRIP1, NRN1, NRP1, NRP2, NSMAF, NUCB2, NUCLEOLIN, NUDT4, NUPR1, NUSAP1, OAT, ODC1, OGFRL1, OLAH, OLFM3, OLFML3, OLR1, OOEP, OPTN, OSMR, P2RY1, P4HA1, P4HA2, PABPC4L, PAG1, PALLD, PALM3, PAMR1, PAPPA, PAPSS2, PARD3B, PARM1, PARVA, PAWR, PBX4, PCDH10, PCDH18, PCMTD2, PCOLCE, PCP4, PCSK6, PCSK7, PDCL2, PDCL3, PDE1A, PDGFA, PDGFRA, PDHA1, PDPN, PDZRN3, PEG10, PERP, PFKFB3, PFKL, PGF, PHKA1, PHLDA1, PHLDA2, PIF1, PIK3R1, PIM2, PINK1, PITX1, PITX2, PKDCC, PKP2, PKP3, PLAGL1, PLBD1, PLCB1, PLCG2, PLEC, PLEKHB2, PLK1, PLK2, PLOD2, PLP2, PLPP1, PLPP3, PLXNA2, PLXND1, PMAIP1, PMEPA1, PMP22, PNP, PNRC1, PODXL, POLR1G, POMC, PON2, PON3, POP1, POSTN, POU5F1, PPARGC1B, PPP1R3C, PPTC7, PQBP1, PRAP1, PRDM1, PRDM14, PRDX1, PRKAR2A, PROCR, PROK1, PROM1, PRR13, PRSS12, PRSS23, PRTG, PRUNE2, PSMC4, PSMD12, PSMD9, PTAR1, PTGIS, PTMA, PTPRN, PTX3, PVR, PYGB, RAB15, RAB42, RAD51, RAP2B, RARRES1, RARRES2, RASGRP2, RBM3, RBM8A, RBMS3, RBP7, RCN3, REC8, REEP1, RELN, RESF1, REST, RFK, RFTN1, RGCC, RGL1, RGS13, RGS2, RHOB, RHOBTB3, RHOU, RIF1, RMND1, RND3, RNF125, RNF187, RNF19B, RPUSD1, RRAD, RRP12, S100A10, S100A11, S100A16, S100A4, S100A6, S1PR3, SACK1D, SAMD4A, SAMD5, SAMHD1, SAT1, SBDS, SBSPON, SCARA5, SCGB3A2, SDF2L1, SEC61G, SEMA5A, SEMA6A, SEMA6D, SENP2, SEPHS1, SEPHS2, SERPINB9, SERPINE1, SERPINE2, SESN3, SETD1B, SGK1, SGMS2, SH2D4A, SH3BP5, SHISA5, SHPK, SHTN1, SIPA1L2, SIRT1, SKA3, SKIL, SLC10A4, SLC12A2, SLC16A10, SLC16A3, SLC16A9, SLC23A2, SLC25A16, SLC25A29, SLC25A44, SLC25A5, SLC27A4, SLC2A1, SLC2A3, SLC35F6, SLC38A11, SLC40A1, SLC4A8, SLC60A2, SLC66A2, SLC66A3, SLC68A1, SLC6A8, SLC7A11, SLC7A14, SLC7A7, SLC8B1, SLC9A1, SLCO4C1, SLF2, SLIRP, SLIT2, SLIT3, SMARCA2, SMIM3, SMYD3, SNAI2, SNRPC, SOCS4, SOX15, SOX17, SOX2, SOX5, SOX6, SP8, SPARC, SPIC, SPINK5, SPON2, SPRY4, SPTLC2, SPTSSA, SRCAP, SRM, SRPX2, SRSF2, SSU72, SSX2IP, ST3GAL1, ST8SIA4, STAR, STC1, STC2, SULF1, SUN3, SURF6, SUSD2, SVEP1, SYCP3, SYK, SYNE1, SYPL2, SYT1, SYT2, SYT4, TAC3, TACC3, TAF13, TAF4B, TAGLN, TAGLN2, TAOK3, TBC1D23, TBC1D9, TBCD, TBX3, TCEA1, TCF21, TCP1, TEAD4, TEK, TENM3, TENT5A, TENT5B, TERF1, TET1, TFAP2C, TFCP2L1, TFPI, TFPI2, TGFBI, TGFBR2, TGFBR3, TGM2, TGS1, THBS1, THOC5, THY1, TIMM10, TIMM8A, TIMP1, TIMP3, TINCR, TJP3, TM4SF1, TMEM100, TMEM150C, TMEM154, TMEM160, TMEM37, TMEM41B, TMEM52B, TMEM63A, TMEM88, TMSB4X, TMT1A, TNC, TNFRSF11B, TNFRSF19, TNFRSF8, TNFSF9, TNIK, TNK2, TNRC6C, TNS3, TOMM40, TOMM7, TOP1MT, TPD52, TPD52L1, TPM1, TPM2, TPX2, TRIB3, TRIM26, TRIM60, TRIM61, TRIM71, TRIM75, TRIM8, TRIML2, TRPM4, TSHZ1, TSLP, TSPAN18, TSPO, TTC3, TUBA1C, TUBB3, TUBB4A, TUBB4B, TWIST1, TXNDC12, TXNIP, TYMP, UACA, UBAP2, UBE2C, UBE2Q2, UBE2S, UBTF, UGCG, UHRF1, ULBP2, UNC5C, UPP1, UQCRH, USP28, USP9X, UTF1, UTP14A, UTRN, VCAM1, VCL, VENTX, VIM, VPS37B, VSIG10, VWA1, WARS1, WASL, WDHD1, WDR5, WEE1, WLS, WNT2, WNT3, YIPF4, YPEL2, ZDHHC23, ZEB2, ZFHX3, ZFP36L2, ZFP42, ZFP57, ZFPM2, ZMAT3, ZNF208, ZNF257, ZNF335, ZNF428, ZNF432, ZNF483, ZNF486, ZNF492, ZNF503, ZNF534, ZNF552, ZNF568, ZNF577, ZNF578, ZNF598, ZNF600, ZNF611, ZNF641, ZNF649, ZNF675, ZNF676, ZNF684, ZNF695, ZNF696, ZNF701, ZNF727, ZNF728, ZNF729, ZNF804A, ZNF808, ZNF844, ZNF875, ZNF878, ZNF98, ZNF99, ZNRF3, ZYG11A

Column: mmc4.xlsx-Primed_vs_EXM-symbol
Genes (848): AASS, ACKR3, ACTA2, ACTG2, ADAM12, ADAM9, ADAMTS1, ADAMTS12, ADAMTS5, ADAMTS9, ADAMTSL4, ADCY2, ADGRA2, ADGRE5, ADGRG6, ADORA2B, ADRA2A, ADRM1, AFAP1, AFAP1L2, AFG3L2, AHNAK, AHR, AK4, AKAP1, AKAP12, AKAP6, ALCAM, ALDH1A1, ALDH2, ALPK2, AMOTL1, ANGPT1, ANK2, ANKRD1, ANOS1, ANXA1, ANXA2, ANXA3, AOPEP, AP1S1, AP1S2, APCDD1, APELA, APOC1, APOE, AQP1, AQP3, ARHGAP10, ARHGAP18, ARHGAP28, ARHGAP29, ARID5B, ARL4A, ARL6IP1, ARPC1B, ARRDC4, ASB4, ASPM, ASRGL1, ATP1A2, ATP2B1, ATP2B4, ATP8B4, AURKB, B2M, B3GALT5, BAMBI, BARD1, BDNF, BEX1, BGN, BHLHE40, BICD1, BMP4, BNIP3, BOD1L1, BRCA1, BRDT, BST2, BTG2, BUB1, BUB1B, BUB3, C12orf75, C6orf132, CA11, CALD1, CAPN2, CAPRIN2, CAST, CAV1, CAV2, CAVIN1, CAVIN2, CBR1, CCDC144A, CCDC184, CCDC3, CCDC68, CCDC80, CCDC85A, CCDC92, CCL2, CCN2, CCN4, CCNA2, CCNB1, CCND1, CCND2, CCNE1, CD24, CD248, CD44, CD9, CD99, CDC20, CDC25A, CDC42EP3, CDH11, CDH13, CDH7, CDKN1A, CDKN1C, CDKN2A, CDKN2D, CEACAM1, CEBPD, CEBPZ, CEBPZOS, CENPF, CFD, CFLAR, CGN, CGNL1, CHAC1, CHCHD2, CHGA, CHGB, CHI3L1, CHN1, CHST2, CKAP2L, CKAP4, CKB, CKS2, CLDN11, CLDN3, CLDN4, CLEC1B, CLEC2B, CLIC3, CLIP1, CLIP4, CLMP, CLSPN, CLU, CMKLR1, CNKSR3, CNTNAP2, COBLL1, COL11A1, COL14A1, COL15A1, COL1A1, COL1A2, COL21A1, COL3A1, COL4A1, COL4A2, COL5A1, COL5A2, COL6A1, COL6A2, COL6A3, COLEC10, COLEC11, COLEC12, COXFA4L2, CPE, CPVL, CRABP1, CRABP2, CRB2, CREB3L1, CRIM1, CRIPTO, CRISPLD2, CST3, CSTF3, CTHRC1, CTSB, CTSL, CTSV, CUX1, CUZD1, CXCL14, CXXC5, CYGB, CYP26A1, CYTL1, DAB2, DACH1, DCAF4L2, DCLK1, DCN, DDIT3, DDIT4, DDR2, DDX21, DDX43, DENR, DGKH, DIPK2A, DKK1, DLC1, DLG3, DLGAP5, DNAJA2, DNAJC15, DNMT3B, DPP4, DPYSL3, DSC2, DSP, DUSP10, DUSP16, DUSP6, ECE1, ECM1, EDNRA, EDNRB, EFNA5, EGFL6, EGFLAM, EGFR, EHD2, EHD3, EIF3K, EIF6, ELOVL2, EMILIN1, EMILIN2, EMP1, EMP2, EMP3, ENDOD1, ENPP1, ENPP2, EPSTI1, ERBB2, ERRFI1, ERVH48-1, ETV1, EXT1, F2RL1, F3, FABP5, FAM114A1, FAM89A, FAP, FAT3, FAT4, FBLN1, FBLN5, FBN1, FEN1, FEZ2, FGF13, FGF2, FGF7, FGFBP3, FGFR1, FILIP1, FLNB, FLNC, FLRT2, FLRT3, FLT1, FMOD, FN1, FNDC3B, FOS, FOXF1, FOXP2, FRAT2, FRMD6, FRZB, FST, FSTL1, FZD5, FZD7, G2E3, GABRB3, GAL, GALNT3, GAS2L3, GAS7, GASK1B, GATA4, GATA6, GBP4, GDF15, GDF7, GFPT2, GFRA1, GGT5, GJC1, GLDC, GLIPR1, GNG11, GNG2, GOLM1, GPATCH4, GPC3, GPC4, GPC6, GPR176, GPR183, GPT2, GRID2, GRK5, GRM4, GRPR, H1-1, H2AC20, H4C3, HAND1, HAND2, HAPLN1, HAS2, HEG1, HGD, HGF, HHIP, HIVEP3, HJURP, HMGB3, HMGCS1, HMGN5, HMMR, HOPX, HOXA10, HOXA11, HOXA13, HOXA9, HPSE2, HS6ST1, HSBP1L1, HSP90AA1, HSPA2, HSPH1, HTR7, HYOU1, ICA1L, ID1, ID3, IDO1, IFI16, IFI6, IFITM2, IGFBP3, IGFBP5, IGFBP6, IGFBP7, IGSF10, IKBIP, IL17RD, IL6R, IL6ST, IL7R, INCENP, INSIG1, IRX2, ITGA1, ITGA11, ITGA2, ITGA5, ITGA6, ITPR1, ITPRID2, JADE1, JADE2, JAKMIP2, JARID2, JAZF1, JCAD, JMJD1C, JUN, JUNB, KCNMA1, KCTD12, KDM6A, KDM6B, KIF11, KIF18A, KIF1A, KIF26B, KIF2C, KIF5C, KLF10, KLF4, KLF5, KLF6, KNL1, KPNA2, KRT18, KRT19, KRT8, L1TD1, LAGE3, LAMA2, LAMA4, LAMB1, LAMC1, LARP1B, LBH, LDHA, LFNG, LGALS1, LGALS3, LGALS3BP, LIFR, LIN28A, LIX1L, LMCD1, LMNA, LMO7, LOX, LOXL2, LPIN1, LRATD2, LRRC17, LRRN1, LRRN3, LRRN4, LTBP1, LUM, LURAP1L, LXN, MAF, MAN1A1, MAP1A, MAP2, MAP7, MASP1, MBNL1, MBNL2, MBNL3, MCM10, MDM2, MED14, MEIS1, MEIS2, MEST, MEX3A, MFAP4, MFGE8, MICU3, MIMS2, MME, MMP1, MMP2, MMP28, MORC4, MRC2, MRPL12, MRPL20, MSMO1, MSRB3, MSX1, MT-ATP6, MT-ND2, MT1X, MT2A, MTSS1, MTUS1, MXRA8, MYBL2, MYEF2, MYH9, MYL7, MYO5A, MYOF, MYRF, MYSM1, NAALAD2, NANOG, NAP1L3, NBEA, NCALD, NCAM2, NCAPD2, NCBP2AS2, NDRG1, NDUFAB1, NEFM, NES, NET1, NFE2L3, NFIA, NID1, NID2, NLGN4X, NMRK2, NNMT, NOP56, NPPB, NPR3, NPTX1, NQO1, NR1H4, NR2F1, NR2F2, NR4A1, NR5A2, NRG1, NRIP1, NRP1, NTM, NUCB1, NUCB2, NUCLEOLIN, NUDT4, NUF2, OCIAD2, OGFRL1, OLFM3, OLFML3, OLR1, OPTN, OSMR, OTX2, P2RY1, P4HA1, P4HA2, PABPC4L, PAG1, PALLD, PALM3, PAMR1, PAPPA, PAPSS2, PARD3B, PARM1, PARVA, PAWR, PBK, PCDH10, PCDH11X, PCDH18, PCOLCE, PCP4, PCSK6, PDCL3, PDE1A, PDGFA, PDGFRA, PDPN, PDZRN3, PEG10, PEG3, PERP, PFKFB3, PGF, PHC1, PHLDA1, PHLDA3, PIEZO2, PIF1, PIM2, PIMREG, PITX1, PITX2, PKP2, PLA2G4C, PLAGL1, PLBD1, PLCB1, PLCG2, PLEKHB2, PLEKHG4B, PLK1, PLK2, PLOD2, PLP2, PLPP3, PLXNA2, PLXND1, PMAIP1, PMEL, PMEPA1, PMP22, PNRC1, PODXL, POLR1G, POLR3G, PON2, PON3, POSTN, POU3F1, POU5F1, PPL, PPP1R14A, PPP1R3C, PRDX1, PREX2, PRKAR2A, PROCR, PROK1, PROM1, PRSS23, PSMC4, PSMD12, PSMD9, PTAR1, PTGIS, PTMA, PTN, PTPRG, PTPRZ1, PTX3, RAB17, RABGAP1L, RAP2B, RARRES1, RARRES2, RASGRP2, RBM8A, RBMS3, RCN3, REC8, RELN, RESF1, REST, RFTN1, RGL1, RGS10, RGS13, RGS2, RGS5, RHOBTB3, RHOU, RIF1, RIPOR2, RND3, RNF125, RRM2B, RRP12, S100A10, S100A11, S100A16, S100A4, S100A6, S1PR3, SALL1, SALL2, SAMD4A, SAMD5, SBDS, SBSPON, SCARA5, SCG3, SCGB3A2, SEMA5A, SEMA6A, SEMA6D, SEPHS1, SERPINB6, SERPINB9, SERPINE1, SERPINE2, SESN3, SFRP1, SFRP2, SH3BP5, SHISA2, SHISA9, SIPA1L2, SIRT1, SKA3, SKIL, SLC10A4, SLC12A2, SLC16A3, SLC16A9, SLC25A29, SLC25A5, SLC2A1, SLC2A3, SLC35F6, SLC38A11, SLC40A1, SLC7A14, SLC7A8, SLC9A7, SLF2, SLIRP, SLIT2, SLIT3, SMIM3, SMYD3, SNAI2, SNRPC, SOAT1, SOCS4, SOX11, SOX17, SOX2, SOX3, SOX4, SOX5, SOX6, SPARC, SPON2, SPRY4, SRM, SRPX2, SRSF2, SSU72, SSX2IP, ST3GAL1, ST8SIA4, STAR, STC1, STOM, SULF1, SVEP1, SVIP, SYNE1, SYPL2, SYT1, SYT4, SYT6, TAC3, TACC1, TACC3, TAF4B, TAGLN2, TAOK3, TBC1D23, TBC1D9, TBX3, TCEA1, TCEAL2, TCF21, TCP1, TEK, TENT5A, TENT5B, TERF1, TET1, TFPI, TFPI2, TGFBI, TGFBR2, TGFBR3, TGM2, THBS1, THY1, TIMP1, TIMP3, TM4SF1, TMEM100, TMEM132B, TMEM41B, TMEM47, TMEM52B, TMEM64, TMEM88, TMSB4X, TMX4, TNC, TNFRSF11B, TNFRSF12A, TNIK, TNRC18, TNRC6C, TNS3, TOMM40, TOMM7, TOP2A, TOX3, TPBG, TPD52L1, TPM1, TPM2, TRIM24, TRIM38, TRIM71, TRIML2, TSHZ1, TSLP, TSPAN18, TSPO, TTC3, TTN, TTYH1, TUBB4B, TUNAR, TWIST1, TXNDC12, TXNIP, TYMP, UACA, UBE2C, UBE2Q2, UBE2S, UBTF, ULBP2, UNC5C, UQCRH, USP28, USP44, USP9X, UTF1, UTRN, VASH2, VCAM1, VCL, VIM, VRTN, VSIG10, VSNL1, WARS1, WDHD1, WDR5, WEE1, WFDC2, WLS, WNT2, ZEB2, ZFHX3, ZFP42, ZFPM2, ZIC2, ZIC3, ZIC5, ZMAT3, ZNF428, ZNF483, ZNF503, ZNF641, ZNF649, ZNF675, ZNF695, ZNF804A, ZNF850

Column: mmc4.xlsx-Primed_vs_Naive-symbol
Genes (816): A4GALT, AARS2, AASS, ABCA1, ABCB8, ABHD12B, ACTC1, ADCY2, ADM, ADRM1, AFAP1, AFG3L2, AGL, AGPAT2, AIRE, AK4, AKAP1, AKAP12, ALCAM, ALDH2, ALPG, AMOTL1, ANOS1, ANXA2, AP1S1, AP1S2, APELA, APOC1, APOE, ARL4C, ARL8B, ARPC1B, ASH2L, ASPM, ASRGL1, ATAD3B, ATF5, ATG3, ATG9B, ATP1A2, ATP8B2, AURKA, B2M, B3GALT5, BAMBI, BARD1, BCOR, BEX1, BICD1, BMI1, BMP2, BNIP3, BOD1L1, BRCA1, BRDT, BRWD3, BST2, BTG2, BUB1B, BUB3, C10orf95, C19orf85, C6orf132, CA11, CA2, CACNA2D2, CACNG8, CADM1, CALD1, CAPG, CAPN2, CAPRIN2, CASP8, CAST, CAVIN1, CBFA2T2, CBR1, CCDC144A, CCDC167, CCDC80, CCN1, CCN2, CCNA2, CCNB1, CCND1, CCND2, CCNE1, CCNF, CCNQ, CCPG1, CD24, CD320, CD53, CD70, CD81, CD9, CD99, CDA, CDC25A, CDC42EP3, CDH2, CDHR1, CDK12, CDKN1A, CEBPZ, CEBPZOS, CENPA, CENPE, CENPF, CEP15, CFAP251, CFAP95, CFD, CFLAR, CGN, CHCHD2, CHST2, CIAO2B, CKAP2, CKAP4, CLDN3, CLDN4, CLIP1, CLMP, CLN3, CLSPN, CLU, CLUH, CNR2, CNTNAP2, COL1A1, COL1A2, COL4A1, COL4A2, COL6A1, COL9A3, COX7B, COX7B2, CPT1A, CR1L, CRABP1, CRABP2, CREBL2, CRIP1, CRIPTO, CST3, CSTF3, CTSB, CTSL, CUX1, CUZD1, CXXC5, CYP26A1, DACT2, DCAF4, DCLK1, DCPH1, DCTN5, DDT, DDX21, DDX43, DDX49, DENR, DEPTOR, DGKH, DLG3, DNAJA2, DNAJC15, DNMT3B, DNMT3L, DPF1, DPPA2, DPPA3, DPPA5, DPYSL3, DSP, DUSP16, DUSP6, DYNC2I1, EEIG2, EFHD2, EFNA5, EFNB2, EFR3B, EGLN3, EGR1, EIF3K, EIF6, ELF3, EMP2, EMP3, ENC1, ENPP1, EPPK1, ERBB2, ERBIN, ERVH48-1, ERVW-1, ESRRA, ETV1, EXPH5, EZR, F2RL1, FABP3, FABP5, FAM114A1, FAM133A, FAM151A, FAT3, FBLN1, FBN2, FBRS, FBXO36, FBXO5, FCGBP, FEN1, FES, FEZ1, FEZ2, FGF13, FGF2, FGF4, FGFBP3, FGFR1, FGFR3, FLNB, FLT1, FN3K, FNDC10, FNIP2, FOS, FRAT2, FST, FSTL1, FTH1, FUCA1, FXN, FZD5, FZD7, FZD8, GABRB3, GAL, GALNT3, GALNT6, GAS2L1, GAS7, GCNT1, GDF11, GDF15, GDF3, GFPT1, GFPT2, GINS3, GJC1, GLDC, GLI3, GOLM1, GPATCH4, GPC3, GPC4, GPCPD1, GPR176, GPT2, GPX2, GRID2, GRPR, GTF3C4, GTSF1, H1-0, H1-1, H1-3, H1-5, H2AX, H4C3, HCCS, HCLS1, HDAC8, HES1, HES4, HEY2, HIC2, HLA-F, HMGB3, HMGCS1, HMGN5, HORMAD1, HPDL, HPGD, HRK, HS6ST1, HSBP1L1, HSP90AA1, HSPA1A, HSPH1, HTR7, HUS1, HYOU1, ID2, ID3, ID4, IDO1, IDS, IER3, IGDCC3, IGFBP5, IL17RD, IL32, IL6R, IL6ST, ILRUN, INA, INCENP, INPP5D, IPMK, ISG20L2, ITGA2, ITGA6, JADE1, JADE2, JAKMIP2, JARID2, JMJD1C, JPT1, JUN, KAT6B, KAZN, KDR, KHDC1L, KHDC3L, KIAA1217, KIF1A, KIF23, KIF5C, KIF9, KLF11, KLF17, KLF4, KLF5, KLF6, KLF7, KLHL18, KLRG2, KMT2C, KNL1, KREMEN2, KRT18, KRT19, KRT8, L1TD1, LAGE3, LARP1B, LARP6, LCP1, LDLRAP1, LEFTY1, LEFTY2, LGALS1, LGALS3, LGALS3BP, LIM2, LIMCH1, LIN28A, LIPH, LIX1L, LMNA, LOXL2, LPIN1, LRFN5, LRPAP1, LRRC59, LRRN1, LTBP1, LY6E, MAEL, MAFA, MAGEB2, MAN1C1, MAP1A, MAP2, MAP7, MBD3, MCM10, MDFI, MDM2, MED14, MEX3A, MFGE8, MGLL, MKRN1, MMP16, MPHOSPH8, MRPL12, MRPL18, MRPL20, MRPL21, MRPL48, MRPS12, MRPS23, MRS2, MSTO1, MT-ATP6, MT-CYB, MT-ND4, MT1E, MT1F, MT1G, MT1H, MT1M, MT1X, MT2A, MTSS1, MTUS1, MUC4, MX1, MYBL2, MYC, MYEF2, MYH9, MYL9, MYO5A, MYSM1, NAB1, NAB2, NANOG, NAP1L3, NBEA, NCAPD2, NCBP2, NCBP2AS2, NCEH1, NCOA1, NCOA3, NDUFA12, NDUFAB1, NDUFV1, NEFH, NEFM, NES, NET1, NETO2, NF2, NFE2L3, NFIA, NFKB2, NHERF2, NIPAL1, NIT2, NLGN4X, NLRP12, NLRP2, NLRP7, NMRK2, NNT, NOC2L, NODAL, NOP16, NOP56, NPTX1, NRBF2, NRBP2, NRG1, NRN1, NRP2, NSMAF, NTM, NTS, NUAK2, NUCB1, NUCB2, NUCLEOLIN, NUDT4, NUPR1, NUSAP1, OAT, OCIAD2, ODC1, OLAH, OLFML3, OOEP, OTX2, P2RY1, PALLD, PAWR, PBX4, PCDH11X, PCDH18, PCDH7, PCMTD2, PCSK7, PDCL2, PDCL3, PDHA1, PEG3, PFKL, PHC1, PHKA1, PHLDA1, PHLDA2, PHLDA3, PIEZO2, PIF1, PIM2, PIMREG, PINK1, PKDCC, PKP3, PLA2G4C, PLBD1, PLCG2, PLCL2, PLEC, PLEKHB2, PLEKHG4B, PLK1, PLPP1, PLPP3, PLXND1, PMAIP1, PMEL, PMEPA1, PNRC1, PODXL, POLR1G, POLR3G, POMC, POP1, POU3F1, PPARGC1B, PPL, PPP1R14A, PPP1R3B, PPTC7, PQBP1, PRAP1, PRDM1, PRDM14, PRDX1, PREX2, PRKAR2A, PROM1, PRR13, PRSS12, PRTG, PRUNE2, PSMC4, PSMD12, PSMD9, PTAR1, PTGIS, PTMA, PTN, PTPRG, PTPRZ1, PVR, PYGB, RAB15, RAB17, RAB42, RABGAP1L, RAD51, RAP2B, RARRES2, RASGRP2, RBM3, RBM8A, REC8, REEP1, RESF1, REST, RGCC, RGS10, RGS5, RHOB, RHOBTB3, RIF1, RIPOR2, RMND1, RND3, RNF125, RNF187, RNF19B, RPUSD1, RRAD, RRM2B, RRP12, S100A10, S100A11, S100A6, SALL1, SALL2, SAMHD1, SAT1, SBDS, SCG3, SCGB3A2, SDF2L1, SEC61G, SEMA6A, SENP2, SEPHS1, SEPHS2, SERPINB6, SERPINB9, SERPINE2, SESN3, SETD1B, SFRP1, SFRP2, SGK1, SH2D4A, SHISA2, SHISA5, SHISA9, SHPK, SIPA1L2, SKA3, SLC16A10, SLC16A9, SLC23A2, SLC25A16, SLC25A29, SLC25A44, SLC25A5, SLC2A1, SLC2A3, SLC35F6, SLC39A4, SLC60A2, SLC66A2, SLC66A3, SLC68A1, SLC6A8, SLC7A11, SLC7A7, SLC7A8, SLC8B1, SLC9A1, SLC9A7, SLCO4C1, SLIRP, SMARCA2, SNRPC, SOAT1, SOCS4, SOX11, SOX15, SOX2, SOX3, SOX4, SP8, SPARC, SPIC, SPINK5, SPRY4, SPTLC2, SPTSSA, SRCAP, SRM, SRSF2, SSU72, SSX2IP, STC1, STOM, SUN3, SURF6, SUSD2, SYCP3, SYK, SYT1, SYT6, TAF13, TAF4B, TAGLN, TAGLN2, TAOK3, TBC1D23, TBCD, TCEA1, TCEAL2, TCP1, TEAD4, TENM3, TENT5B, TERF1, TET1, TET2, TFAP2C, TFCP2L1, TGFBR3, TGS1, THBS1, THOC5, THY1, TIMM10, TIMM8A, TIMP1, TINCR, TJP3, TMEM132B, TMEM150C, TMEM154, TMEM158, TMEM160, TMEM37, TMEM41B, TMEM47, TMEM64, TMSB4X, TMX4, TNFRSF8, TNFSF9, TNIK, TNK2, TNRC18, TNRC6C, TNS3, TOMM40, TOMM7, TOP1MT, TOP2A, TOX3, TPBG, TPD52, TPM1, TPM2, TRDN, TRIB3, TRIM24, TRIM26, TRIM38, TRIM60, TRIM61, TRIM71, TRIM75, TRIM8, TRIML2, TRPM4, TSPO, TTN, TUBA1C, TUBB3, TUBB4A, TUBB4B, TUNAR, TXNDC12, UACA, UAP1L1, UBAP2, UBE2Q2, UBE2S, UBTF, UGCG, UHRF1, UPP1, UQCRH, USP28, USP44, USP9X, UTF1, UTP14A, UTRN, VASH2, VCL, VENTX, VIM, VPS37B, VRTN, VSIG10, VSNL1, VWA1, WARS1, WASL, WDHD1, WDR5, WFDC2, WNT3, YIPF4, YPEL2, ZDHHC23, ZFP42, ZIC2, ZIC3, ZIC5, ZNF208, ZNF257, ZNF335, ZNF428, ZNF432, ZNF483, ZNF486, ZNF492, ZNF534, ZNF552, ZNF568, ZNF577, ZNF578, ZNF598, ZNF600, ZNF611, ZNF649, ZNF675, ZNF676, ZNF695, ZNF696, ZNF701, ZNF727, ZNF728, ZNF729, ZNF808, ZNF844, ZNF875, ZNF878, ZNF98, ZNF99, ZNRF3, ZYG11A

Column: mmc4.xlsx-Primed_vs_Trophoblast-symbol
Genes (762): AASS, ABCG2, ACTC1, ADAM12, ADAM18, ADAM9, ADAMTS1, ADAMTS18, ADAMTSL4, ADCY2, ADGRE5, ADGRG1, ADGRG6, ADGRL3, ADM, AFAP1, AFAP1L2, AFG3L2, AHNAK, AHNAK2, AKAP1, AKAP12, AMOT, AMOTL1, AMOTL2, ANK2, ANKRD1, ANKS1A, ANLN, ANOS1, ANXA1, ANXA2, ANXA3, AOPEP, AP1S1, AP1S2, APELA, APOE, ARHGAP10, ARHGAP18, ARHGAP28, ARHGAP29, ARHGDIB, ARID5B, ARL4A, ARL4C, ARL6IP1, ARPC1B, ASPM, ASRGL1, ATAD3B, ATP10D, ATP1A2, ATP2B1, ATP2B4, ATP7B, B2M, B3GALT5, BCOR, BEX1, BHLHE40, BICD1, BMP4, BMP5, BNC1, BNIP3, BOD1L1, BRDT, BRWD3, BST2, BUB1, BUB1B, BUB3, C12orf75, CA11, CA2, CADM1, CALD1, CAPG, CAPN2, CAPN6, CAPRIN2, CAPS, CAST, CAV1, CAV2, CCBE1, CCDC144A, CCDC167, CCDC80, CCDC92, CCN1, CCN2, CCNB1, CCND2, CCNE1, CCNF, CCR7, CD24, CD320, CD44, CD81, CD9, CD99, CDC20, CDC42EP3, CDH13, CDH2, CDH5, CDK1, CDK12, CDKN1A, CDKN2A, CDX1, CEBPD, CEBPZ, CEBPZOS, CENPE, CENPF, CFD, CGNL1, CHCHD2, CIAO2B, CKAP2, CKB, CKS2, CLDN11, CLDN4, CLIC3, CLIP1, CLN3, CLSPN, CLU, COBLL1, COL12A1, COL17A1, COL1A2, COL2A1, COL3A1, COL4A1, COL4A2, COL5A1, COL5A2, COL6A1, COL6A3, COLEC12, COX7B, COXFA4L3, CPE, CPVL, CRABP1, CRABP2, CRIM1, CRIP1, CRIPTO, CRISPLD2, CSF2RA, CSRP1, CST3, CTHRC1, CTSB, CTSH, CTSL, CTSV, CUX1, CUZD1, CXXC5, CYP26A1, DAB2, DCLK1, DDIT4, DDX21, DLC1, DLG3, DLGAP5, DLX3, DNAJC15, DNMT3B, DPP4, DPYSL3, DSC2, DSC3, DSG3, DSP, DUSP16, DUSP5, DUSP6, ECE1, EDNRB, EFHD2, EFNA1, EFNB2, EGFR, EGLN3, EGR1, ELF3, ELOVL2, EMP1, EMP2, ENC1, ENDOD1, ENPEP, ENPP1, EPAS1, EPSTI1, ERBB2, ERP27, ERRFI1, ERVH48-1, ERVW-1, ETV1, EXPH5, EYA1, EZR, F2RL1, F3, FABP5, FABP7, FAM114A1, FAM89A, FAM9C, FAT3, FBLN1, FBN2, FES, FEZ2, FGF13, FGF2, FGFBP3, FGFR1, FILIP1, FILIP1L, FLNB, FLNC, FLRT3, FLT1, FN1, FNDC3B, FOLR1, FOS, FOXO4, FRAT2, FRK, FRMD6, FSTL1, FTH1, FYB1, FZD7, G2E3, GABRB3, GABRP, GAL, GALNT6, GAP43, GASK1B, GATA2, GATA3, GFPT2, GJA5, GJC1, GLI3, GLIPR1, GNG11, GOLM1, GPATCH4, GPC3, GPC4, GPCPD1, GPER1, GPR176, GPSM2, GREB1L, GRHL1, GRID2, GRM4, GRPR, GTSF1, GUCY1A1, H1-1, H2AC20, H2AX, H3C2, HAND1, HAPLN1, HAS2, HEG1, HES1, HES2, HEY1, HEY2, HIC2, HMGB3, HMGCS1, HMGN5, HMMR, HPDL, HPGD, HS6ST1, HSBP1L1, HSD17B1, HSD3B1, HSP90AA1, HSPA2, HSPH1, HTR7, ID1, ID3, IDO1, IDS, IER3, IFI16, IFI6, IFITM2, IGDCC3, IGF2, IGFBP3, IGFBP5, IGFBP7, IKBIP, IL17RD, IL32, IL6ST, INHBA, INSIG1, IRX2, ISG15, ISL1, ITGA2, ITGA3, ITGA5, ITGA6, ITGB4, ITPRID2, JADE1, JAKMIP2, JARID2, JCAD, JMJD1C, JUN, KANK4, KCNMA1, KCTD12, KDM6A, KDR, KIAA1217, KIF14, KIF1A, KIF20A, KIF2C, KIF5C, KIFAP3, KLF5, KLF6, KLF7, KMT2C, KPNA2, KREMEN2, KRT17, KRT18, KRT19, KRT7, KRT8, L1TD1, LAGE3, LAMB1, LAMB3, LAMC1, LAMC2, LAYN, LCP1, LDHA, LFNG, LGALS1, LGALS3, LIMCH1, LIN28A, LMNA, LOXL2, LRATD2, LRP2, LRPAP1, LRRN1, LTBP1, LUM, LY6E, LY6K, LYPD3, LYPD6B, MAGEB2, MAN1A1, MAP7, MBNL2, MBNL3, MDFI, MDM2, MED14, MEIS1, MEIS2, MEST, MEX3A, MFAP5, MFGE8, MGLL, MICU3, MID1, MIMS2, MITF, MKI67, MME, MMP16, MMP2, MORC4, MSMO1, MSX1, MSX2, MT-ATP6, MT-CYB, MT1E, MT1X, MT2A, MTUS1, MXRA5, MXRA8, MYBL2, MYC, MYEF2, MYH9, MYO7A, MYOF, NABP1, NANOG, NAP1L3, NBEA, NCAPD2, NCBP2, NCBP2AS2, NCEH1, NCOA3, NDC80, NDRG1, NDUFAB1, NEDD9, NEFM, NES, NET1, NETO2, NEXN, NFE2L3, NID1, NIPAL1, NKAIN4, NLGN4X, NLRP2, NLRP7, NMRK2, NNAT, NNMT, NOP56, NPNT, NPPB, NPTX1, NQO1, NR2F2, NRBP2, NRIP1, NTM, NTS, NUAK2, NUCB2, NUCLEOLIN, NUDT4, NUPR1, NUSAP1, OCIAD2, ODC1, OLFML1, OLR1, OPTN, OTX2, P2RY1, P2RY6, P4HA1, P4HA2, PAG1, PALLD, PAPPA2, PAPSS2, PARVA, PAWR, PCDH11X, PCDH7, PDHA1, PDPN, PEG10, PEG3, PERP, PFKL, PGF, PHC1, PHLDA2, PIF1, PIK3C2G, PIK3R1, PIM2, PIMREG, PKDCC, PKP2, PKP3, PLA2G4C, PLAC8, PLAGL1, PLBD1, PLCG2, PLCL2, PLCXD3, PLD5, PLEC, PLEKHG4B, PLEKHH3, PLK1, PLK2, PLOD2, PLPP1, PLXNA2, PLXND1, PMAIP1, PMEL, PMEPA1, PMP22, PNRC1, PODXL, POLR3G, PON2, POU3F1, POU5F1, PPARG, PRDX1, PREX2, PROM1, PRR13, PRR15, PRSS12, PRSS23, PRTG, PSTPIP2, PTAR1, PTGES, PTGIS, PTMA, PTN, PTPRG, PTPRZ1, RAB17, RABGAP1L, RAMP1, RAP2B, RARRES2, RASA1, RASGRF1, RBMS3, REST, RFK, RGS10, RGS16, RGS2, RGS5, RHOB, RHOBTB3, RHOU, RIF1, RIPOR2, RMND1, RND3, RNF125, RP2, RRM2B, S100A10, S100A11, S100A14, S100A16, S100A3, S100A4, S100A6, S100P, SALL1, SALL2, SAMD4A, SAMHD1, SAT1, SCG3, SCGB3A2, SDF2L1, SEMA3C, SEMA5A, SEPHS1, SERPINE1, SFN, SFRP1, SFRP2, SH2D4A, SH3BP5, SH3KBP1, SHISA2, SHISA5, SHTN1, SIGLEC5, SIGLEC6, SIRT1, SKIL, SLC12A2, SLC16A3, SLC16A9, SLC1A6, SLC25A29, SLC2A1, SLC2A3, SLC40A1, SLC43A2, SLC6A8, SLC7A7, SLIRP, SLITRK6, SMARCA2, SNRPC, SOAT1, SOX11, SOX15, SOX2, SOX3, SOX4, SOX7, SOX9, SP6, SPARC, SPP1, SPRY4, SPTSSA, SRM, SRSF2, ST3GAL1, STC1, STC2, STMN2, STS, SULF2, SVIP, SYK, SYNE1, SYT6, TACC1, TACC3, TACSTD2, TAGLN, TAGLN2, TANC2, TAOK3, TBX3, TCEA1, TCEAL2, TCP1, TENM2, TENM3, TENT5A, TENT5B, TERF1, TET2, TFAP2A, TFAP2C, TFPI, TGFBI, TGFBR3, TGM2, TGS1, THBS1, THSD7A, THY1, TIMP1, TIMP3, TINAGL1, TINCR, TJP3, TMEM132B, TMEM154, TMEM158, TMEM40, TMEM41B, TMEM47, TMEM64, TMSB4X, TMT1A, TNC, TNFAIP3, TNFRSF12A, TNFRSF21, TNRC6C, TNS3, TOMM7, TOP2A, TOX3, TP63, TPBG, TPD52, TPD52L1, TPM1, TRDN, TRIM22, TRIM24, TRIM38, TRIM55, TRIM71, TRIM8, TRIML2, TSPO, TTC3, TTYH1, TUBA1C, TUBB3, TUBB4B, TUNAR, TXNDC12, TXNIP, UBAP2, UBASH3B, UBE2C, UBE2Q2, UBE2S, UBTF, UGCG, UNC5C, UPP1, UQCRH, USP44, USP9X, UTF1, VASH2, VCL, VGF, VGLL1, VIM, VIT, VPS37B, VRTN, VSIG10, VSIR, VSNL1, VTCN1, VWA1, WDHD1, WLS, WNT6, XAGE2, ZFHX3, ZFP36L2, ZFP42, ZIC2, ZIC3, ZIC5, ZNF208, ZNF483, ZNF649, ZNF703, ZNRF3
